Gene lists read by software from the paper's tables and supplementary files (Rummagene). Names were converted to human gene symbols, whatever the organism studied; row order is not kept.

Genes (11): C3, C6, C12orf57, C7, C2, C5, C9, SUPT20H, C4A, PLAC8, BBS9
Column: main.nxml--Unnamed_0
Caption: The same interactions were clearly seen in 13C results (**Table 3**)  13C NMR chemical shifts (δ/ppm), chemical shifts variation (Δδ/ppm) and coupling constant (J/Hz) clausenidin carbons upon complexation with HPβCD13CC1C2C3C4C5C6C7C8C9C10C11C12C13C14C15C16C17C18C19

Paper: PMC8085604
